Paper: PMC11063234
Source: Rummagene, which extracts columns of genes from supplementary tables. Genes are given as human symbols even where the study used another organism, and not in the table's order.

Column: fphys-15-1248276.nxml-TABLE_1-Protein_name
Genes (14): ADNP ATP5PF CALM2 CD151 HM13 JCAD MYH7 MYL1 MYL4 PTMA RTRAF S100A6 TNNC1 UCP1
